Paper: PMC8048582
Source: Rummagene, which extracts columns of genes from supplementary tables. Genes are given as human symbols even where the study used another organism, and not in the table's order.

Column: VOP-24-125.nxml--Unnamed_1
Caption: compared gene expression directly between control, CAR, and CAR+ samples (Tables 6, 7 and **8**)  Gene expression changes between CAR (CAR) and SARDS (SARDS) retinasGeneLOC475754LOC491492LOC491391LOC490890LOC607179LOC490888NR4A1FOSCACNB2DUSP1PPP3CCIL‐6PCK1DDIT4PHLPPLVEGFATKTL1SLC2A3GALNTL6PPAP2CINPP1EHHADHALPLPIGSMCCC2LOC477508SORDST3GAL1ETNK1POLR3FCDC2STRAPABCG2LYARABCG1CCDC158
Genes (27): ABCG1 ABCG2 ALPL CACNB2 CCDC158 DDIT4 DUSP1 EHHADH ETNK1 FOS GALNTL6 INPP1 LYAR MCCC2 NR4A1 PCK1 PHLPP2 PIGS PLPP2 POLR3F PPP3CC SLC2A3 SORD ST3GAL1 STRAP TKTL1 VEGFA
